Paper: PMC4029627
Gene lists read by software from the paper's tables and supplementary files (Rummagene). Names were converted to human gene symbols, whatever the organism studied; row order is not kept.

Column: 1471-2407-13-586.nxml--Up-regulated_genes_n_30
Caption: Whole genome expression profiling of **2**  The most differentially regulated genes in gastric tumor vs control mucosaGene symbolAKR7A3KIAA1324CCDC121FBP2FCGBPORM2FAM3BTRIM50DUOX1RAP1GAPEEF1A2ANGPTL3B3GAT1C6ORF105FGGADAC6ORF58ZNF533RPESPMT1FPNPLA7FUT9RPRMGUCA2BTCN1PKIBSLC9A2HOMER2AKR1C4REG3API16MAP7D2
Genes (28): BGN, CEACAM6, CLDN1, CLDN2, CLDN7, COL1A1, COL1A2, COL6A3, CST1, FAP, FNDC1, KLK6, KRT17, KRT6B, MMP10, MMP11, MMP7, OLFM4, PI3, SERPINA3, SERPINB5, SFRP4, SPP1, SULF1, TFF3, THBS2, THY1, TMEM158

Column: 1471-2407-13-586.nxml--Unnamed_2
Genes (32): AKR1C2, ALDH3A1, AQP4, ATP4A, ATP4B, CA9, CCKBR, CHGA, CHIA, CKMT2, CLIC6, CPA2, CXCL17, ESRRG, GC, GHRL, GKN1, GKN2, GPER1, KCNE2, KCNJ16, LIPF, MT1M, PGA3, PGA4, PGA5, PSCA, SCGB2A1, SOSTDC1, SST, TMED6, VSIG2

Column: 1471-2407-13-586.nxml--Unnamed_4
Genes (34): ADH1C, AKR1B10, ALDOB, APLP1, CA2, CAPN13, CAPN9, CKB, CKM, CLCNKA, ETNPPL, FGA, FOLR1, GSTA1, GSTA2, HDC, IRX2, IRX3, KLK11, MAL, MT1G, MT1H, MUCL3, NKX6-2, RDH12, REP15, SCNN1B, SCNN1G, SH3GL2, SLC26A9, SLC60A1, SLC9A4, SOX21, TTR

Column: 1471-2407-13-586.nxml--Unnamed_6
Genes (30): ADA, AKR1C4, AKR7A3, ANGPTL3, B3GAT1, CCDC121, DUOX1, EEF1A2, ELAPOR1, FAM3B, FBP2, FCGBP, FGG, FUT9, GUCA2B, HOMER2, MAP7D2, MT1F, ORM2, PI16, PKIB, PNPLA7, RAP1GAP, REG3A, RPRM, SBSPON, SLC9A2, TCN1, TRIM50, ZNF385B
